Paper: PMC5579198 (part 1 of 2)
Gene lists read by software from the paper's tables and supplementary files (Rummagene). Names were converted to human gene symbols, whatever the organism studied; row order is not kept.

Column: 41598_2017_10186_MOESM5_ESM.xls-Summary-Gene_expression_analysis_of_whole_blood_RNA_from_pigs_infected_with_low_and_high_pathogenic_African_swine_fever_viruses; 41598_2017_10186_MOESM5_ESM.xls-Summary-Unnamed_7
Caption: between days 3 and 28. The qPCR results generated are included in Supplementary Table **S9**  Table S9
Genes (12): ADGRG1, CCL5, CX3CR1, CXCL10, GLIS2, GZMA, IL2RB, NKG7, NOS2, S100A8, SPTB, XKR8

Column: 41598_2017_10186_MOESM5_ESM.xls-GRG_Calc-GRG_Day_0; 41598_2017_10186_MOESM5_ESM.xls-GRG_Calc-Unnamed_6
Caption: between days 3 and 28. The qPCR results generated are included in Supplementary Table **S9**  Table S9
Genes (14): ADGRG1, B2M, CCL5, CD163, CXCL10, GLIS2, GZMA, IL2RB, NKG7, NOS2, RTF1, S100A8, SPTB, XKR8

Column: 41598_2017_10186_MOESM5_ESM.xls-OURT_D3_Calc-OURT_Day_0; 41598_2017_10186_MOESM5_ESM.xls-OURT_D3_Calc-Unnamed_6; 41598_2017_10186_MOESM5_ESM.xls-OURT_D7_Calc-OURT_Day_0; 41598_2017_10186_MOESM5_ESM.xls-OURT_D7_Calc-Unnamed_6; 41598_2017_10186_MOESM5_ESM.xls-OURT_D14_Calc-OURT_Day_0; and 3 more
Caption: between days 3 and 28. The qPCR results generated are included in Supplementary Table **S9**  Table S9
Genes (13): ADGRG1, B2M, CCL5, CX3CR1, CXCL10, GLIS2, GZMA, IL2RB, NKG7, NOS2, S100A8, SPTB, XKR8

Column: 41598_2017_10186_MOESM4_ESM.xls-Sheet1-Gene_expression_analysis_of_whole_blood_RNA_from_pigs_infected_with_low_and_high_pathogenic_African_swine_fever_viruses; 41598_2017_10186_MOESM4_ESM.xls-OURT_Genes-Designated_Gene_Name
Caption: between total DEGs is presented as a Venn diagram in Fig. 2. Supplementary Table **S8**  Table S8
Genes (490): ABCC11, ABCD4, ABCF2, ABHD15, ABR, ACSL1, ACTN1, ADA2, ADAM8, ADAP2, ADAR, ADD2, ADGRE2, ADGRG1, ADGRG3, AGTRAP, AHCY, ALAS1, ANGPTL4, ANK1, ANKDD1B, AP2A1, AP2A2, AP2S1, ARAP1, ARAP3, ARHGAP27, ARHGAP6, ARHGEF1, ARHGEF10L, ARHGEF16, ARID5A, ASPM, ATAD2, ATF3, ATF6B, ATG2A, ATP1B1, ATP2C1, AUP1, BATF2, BCL2L14, BICRA, BLTP3A, C16orf54, C2, C3, CALD1, CAMSAP2, CAPN15, CAPN3, CASD1, CASP4, CASS4, CCL5, CCN2, CCNC, CCRL2, CD101, CD22, CD274, CD300C, CD300LB, CD81, CD82, CDA, CDHR4, CDK11B, CDK5R1, CDKAL1, CENPW, CEP57, CHD3, CIITA, CKM, CLCN7, CMBL, CMKLR1, CNDP2, CNIH1, CNPY3, COASY, COL5A2, COL7A1, COLGALT1, COX7A2, CPSF1, CREB3L3, CRTC2, CRYBA4, CSF1, CSF2RB, CSK, CST3, CTSB, CTSZ, CUEDC1, CUL4B, CX3CR1, CXCL10, CXCL17, CXXC1, CYP4F3, DAGLA, DAPK2, DAXX, DCP1B, DDIT4, DDT, DDX54, DDX60, DENND4A, DENND4C, DENND5B, DHCR24, DHRS3, DHX34, DHX58, DIAPH1, DIMT1, DLG4, DLGAP5, DNAJB14, DNPH1, DOCK2, DOT1L, DPCD, DPY19L3, DUSP15, DUSP2, DZIP3, EDN1, EGLN2, ELAC2, ELANE, EMID1, EMILIN2, ENOX2, ENPP4, EPAS1, EPHB4, ERCC4, ETV6, ETV7, FABP6, FASLG, FASN, FBXO31, FBXO6, FCGR3B, FCHSD2, FCN1, FDX2, FES, FFAR2, FGFR3, FIBP, FKBP8, FLOT1, FOLR1, FURIN, GABARAPL1, GADD45B, GAMT, GAPDH, GAS7, GATD3, GBP1, GBP2, GDI1, GGH, GGT1, GLIS2, GLS, GMCL1, GMFB, GNLY, GPR84, GRB2, GRIPAP1, GSTK1, GSX2, GTF2F1, GZMA, H2AX, HBZ, HECTD3, HK3, HLX, HNRNPA2B1, HSH2D, HSPBP1, ICAM3, IDI1, IFI30, IFIT2, IFIT3, IFNAR1, IFNAR2, IFRD2, IKBKB, IL12RB2, IL1A, IL4R, IMPDH1, INMT, INO80D, INPP1, INPPL1, IPO13, IQGAP2, IQSEC1, IQSEC2, IRAK1, IRF1, IRF3, IRF7, ISG15, ITGAE, ITGAM, ITGAX, ITGB4, JAK1, JAKMIP1, JUP, KAT8, KBTBD7, KCNAB3, KCNB1, KCNJ2, KDM2B, KDM8, KHNYN, KIF1A, KLF16, KLRG1, KLRK1, KPNA5, KRT1, KRT18, LAMP1, LAP3, LDLR, LENG8, LETM1, LGALS9, LMO2, LONP1, LONRF3, LRG1, LRPAP1, LSAMP, LTBP1, LTF, LY96, MAP1S, MAP2K2, MAPKBP1, MARCKS, MBOAT7, MDC1, MDM2, MEF2A, MIF, MIIP, MMP25, MMP9, MRPS34, MSRB1, MYBBP1A, MYBL2, MYH1, MYH9, MYL1, MYL9, NAAA, NACC1, NAT9, NBEAL2, NCF1, NCF2, NELFB, NEURL4, NF1, NFE2, NFKBIA, NFKBIE, NHSL2, NKG7, NLRC5, NME3, NNT, NOD1, NOP53, NOS2, NR1H2, NUDT21, OAS1, OAS2, OBSCN, ODAD1, OSBPL8, OTUB1, P2RY11, PADI4, PARP3, PCNX3, PCYOX1L, PDCD1LG2, PDE4B, PDZD2, PHF11, PHF23, PHF6, PHOSPHO1, PIH1D1, PIM1, PIM3, PKN1, PLA2G6, PLAUR, PLCB2, PLEKHM1, PLIN3, PLIN5, PLOD1, PMAIP1, PNKP, PNPLA2, POGZ, POLR3C, POR, PPARD, PPP1CB, PPP1R3B, PPP6C, PPP6R2, PRF1, PRSS16, PSMB6, PTH1R, PTPN13, PTPRE, PYGM, QSER1, RAB11B, RAB3IL1, RABL6, RAD21, RAG2, RALB, RALGDS, RB1, RBCK1, RBM38, RGS16, RHBDF2, RIGI, RIN3, RIPK3, RNASEL, RNF181, RNF44, ROGDI, RPL10, RPL11, RPL18A, RPL3, RPL35, RPL8, RPLP2, RPS15, RPS5, RPSA, RPUSD1, RRBP1, RSAD2, RTF1, RXRB, S100A8, S100A9, S1PR5, SAMD3, SART1, SBF1, SCAF1, SEMA6D, SERPING1, SESN3, SGO1, SH3BP2, SHPRH, SIGLEC1, SIPA1, SIRT2, SLC11A1, SLC14A1, SLC22A15, SLC25A22, SLC25A25, SLC25A28, SLC29A1, SLC2A3, SLC30A6, SLC45A3, SLC71A2, SMARCC2, SNAPC2, SNRPD2, SOCS3, SPI1, SPINK4, SPTB, SRC, SREBF1, STAT2, STX4, STXBP1, STXBP2, SULT1A1, SULT1E1, SYTL2, SZT2, TACC3, TAF1C, TALDO1, TBKBP1, TBX21, TCOF1, TELO2, TFE3, TGM1, TGM3, THBD, TIMP2, TINAGL1, TKT, TLK1, TLR2, TLR4, TMEM106A, TMEM106B, TMEM109, TMSB15A, TNFRSF1A, TNIP1, TNNC2, TNNI1, TNS3, TRAFD1, TREM1, TREX2, TRIM10, TRIM21, TRIM25, TRIM6, TRIM68, TRPM2, TSC22D4, TTYH3, TUBA1A, TYK2, UBE2B, UBE2L6, UHRF1, UNC93B1, USF1, USP11, USP18, USP19, USP20, USP35, USP36, UTP11, VARS1, VDR, VNN2, VWF, WSCD1, XAF1, XBP1, XKR8, ZBP1, ZBTB32, ZDHHC18, ZER1, ZFP36L2, ZNF385A, ZNF692, ZYX

Column: 41598_2017_10186_MOESM4_ESM.xls-Sheet1-Unnamed_1
Caption: between total DEGs is presented as a Venn diagram in Fig. 2. Supplementary Table **S8**  Table S8
Genes (350): ABCA1, ABHD15, ABTB2, ACER2, ACSL1, ADGRE1, ADGRG1, ADIPOR1, AKNA, ALB, ALMS1, ALOX5AP, AMBP, ANKRD6, ANKS1A, ANXA2, AOAH, APOA1, APOA4, APOC3, AQP1, ARF4, ARG1, ARHGAP26, ARHGAP6, ARHGEF12, ATG2A, ATG4A, ATP1A1, ATP5F1E, ATP5IF1, ATP6V1E1, BATF, BATF2, BCL2L1, BHLHE40, BLOC1S5, BLVRB, BNIP3L, CA2, CALD1, CAPN2, CAPN3, CASP3, CAT, CBFA2T3, CCL2, CCL5, CCNDBP1, CCNI, CCR5, CCT5, CD14, CD163, CD163L1, CD19, CD274, CD5L, CD79B, CD8A, CD93, CDC20, CDK11B, CFAP58, CKB, CLU, CLUH, CMAS, CMBL, CMPK2, CNDP2, CNP, COL27A1, COL4A1, CRAT, CREG1, CRELD2, CSAD, CSPP1, CTSB, CTSD, CXCL10, CYB5A, DAXX, DDIT4, DDX60, DHRS11, DHRS4, DHX58, DMTN, DNAH11, DOCK3, DUSP15, DYNLL1, ECE1, ENC1, EPB41, EPS8, ESPL1, ETFB, EZH2, F12, F2, F5, FAM111A, FAM167B, FBXO7, FBXO9, FCN1, FCRL1, FECH, FES, FKBP4, FLOT1, FOLR1, FOXO3, FTH1, FYCO1, GABARAPL2, GADD45B, GADD45G, GAMT, GARRE1, GAS7, GATA5, GBP6, GCNT4, GKN2, GLIS2, GM2A, GNAS, GPATCH4, GPI, GPR84, GTPBP2, GYS1, GZMA, H2BC5, H3-3A, HAVCR2, HBE1, HBM, HEMGN, HEPH, HIPK1, HLX, HMBS, HMGN2, HMOX1, HSP90AA1, HSP90B1, HSPA1A, HSPA5, HSPD1, HSPH1, HVCN1, IDO1, IER5, IFIH1, IFIT1, IGF2R, IL2RB, IL4R, INO80C, IRAG1, ISG15, ITGA2, ITGA2B, ITGB3, ITIH1, ITIH3, ITIH4, JAKMIP1, JCHAIN, KANSL1L, KCTD19, KDR, KPNA1, KRT18, KRT20, KRT8, LAG3, LAMP1, LAP3, LCK, LDLR, LETM1, LGALS9, LGI4, LMTK1, LRPAP1, LTF, LUC7L3, MACO1, MAP2K2, MCM2, MCM3, MICALL2, MKRN1, MMP8, MPO, MS4A1, MYBL2, MYL9, NACC1, NCOA4, NFKBIA, NKG7, NOS2, NR1H2, NTAN1, NUCB1, NUDC, NUDT4, OAZ1, OPTN, PADI4, PARP3, PCTP, PDE8B, PDIA4, PDIA6, PEAK1, PECAM1, PFKL, PGM2L1, PLEKHO1, PLIN3, PLK2, PLXNB3, PPIC, PPP1R15A, PRDX2, PRF1, PRPF19, PTPA, PYY, R3HDM4, RAPGEF5, RASGEF1A, RBP4, RECQL4, REEP1, RGCC, RGS1, RGS18, RHOU, RIPK4, RMND5A, RNF10, ROGDI, RPL6, RPN2, RPS10, RPS6KA1, RRBP1, RSAD2, RTF1, RUNX3, S100A8, S100A9, SART1, SAV1, SCARB2, SCPEP1, SDF4, SELP, SEMA4D, SERPINA1, SERPINA3, SERPINB1, SERPINB9, SERPINE1, SERPING1, SERPINH1, SESN3, SET, SGO1, SH3TC1, SIGLEC1, SKIC2, SLC11A1, SLC22A23, SLC23A1, SLC25A14, SLC25A21, SLC25A37, SLC25A39, SLC2A3, SLC39A7, SLC4A1, SLC6A4, SLPI, SMAD4, SMC1A, SMOX, SNCG, SOX6, SPINK4, SPIRE2, SPRYD3, SPTB, SQOR, STX3, SYT3, TACC3, TAX1BP1, TBX21, TCN1, TENT5A, TFRC, TGFBI, TGM1, TGM3, TIMP3, TLE5, TLR2, TMED2, TMEM236, TMEM86B, TMOD1, TMSB15A, TNF, TNIP1, TPM1, TPM4, TPT1, TRAF2, TRIM25, TRPM6, TUBB1, UBA52, UBB, UCP2, UHRF1, UNC93B1, UROD, UROS, USP24, UXS1, VAT1, VNN1, VSIG4, VWF, XAF1, XKR8, XPO7, YOD1, ZAP70, ZBP1

Column: 41598_2017_10186_MOESM4_ESM.xls-Sheet1-Unnamed_2; 41598_2017_10186_MOESM4_ESM.xls-Overlapping_Genes-Designated_Gene_Name
Caption: between total DEGs is presented as a Venn diagram in Fig. 2. Supplementary Table **S8**  Table S8
Genes (80): ABHD15, ACSL1, ADGRG1, ARHGAP6, ATG2A, BATF2, CALD1, CAPN3, CCL5, CD274, CDK11B, CMBL, CNDP2, CTSB, CXCL10, DAXX, DDIT4, DDX60, DHX58, DUSP15, FCN1, FES, FLOT1, FOLR1, GADD45B, GAMT, GAS7, GLIS2, GPR84, GZMA, HLX, IL4R, KRT18, LAMP1, LAP3, LDLR, LETM1, LGALS9, LRPAP1, LTF, MAP2K2, MYBL2, MYL9, NACC1, NFKBIA, NKG7, NOS2, NR1H2, PADI4, PARP3, PLIN3, PRF1, ROGDI, RRBP1, RSAD2, RTF1, S100A8, S100A9, SART1, SERPING1, SESN3, SGO1, SIGLEC1, SLC11A1, SLC2A3, SPINK4, SPTB, TACC3, TGM1, TGM3, TLR2, TMSB15A, TNIP1, TRIM25, UHRF1, UNC93B1, VWF, XAF1, XKR8, ZBP1

Column: 41598_2017_10186_MOESM4_ESM.xls-OURT_Genes-Human_Gene_Name
Caption: between total DEGs is presented as a Venn diagram in Fig. 2. Supplementary Table **S8**  Table S8
Genes (271): ABCC5, ABCD4, ABCF2, ABHD15, ACSL5, ADAP2, AHCY, ANGPTL4, ANKDD1B, AP2A1, ARAP3, ARHGEF16, ARID5A, ARRB2, ASPM, ATAD2, ATF3, ATG2A, ATP2C2, AUP1, BATF2, BCL2L14, BLTP3A, C16orf54, C2, CAMSAP2, CAPN3, CASD1, CASP4, CCN2, CCNC, CCRL2, CCT6A, CD101, CD82, CDA, CDHR4, CDK11B, CDKAL1, CEP57, CHD3, CLCN7, CMKLR1, CNDP2, CNPY4, COASY, COL7A1, COLGALT2, COX7A2, CREB3L3, CSF2RB, CST1, CTSZ, CUEDC1, CX3CR1, CXCL10, CXXC1, CYP4F3, DAGLA, DAXX, DCP1B, DDT, DDX54, DDX60L, DENND4A, DHCR24, DHX34, DHX58, DIAPH1, DLGAP5, DNAJB14, DNPH1, DOT1L, DPY19L3, DZIP3, EDN1, EGLN2, EMID1, EPAS1, EPHB4, FASLG, FASN, FCHSD2, FCN2, FES, FFAR2, FLOT1, FURIN, GADD45B, GAMT, GATD3, GDI1, GGH, GLS2, GMCL1, GNLY, GRB2, GSTK1, GSX2, GTF2F1, GZMA, HK3, HLX, HSPBP1, IDI1, IFI30, IFIT2, IKBKB, IL12RB2, IL4R, IPO13, IQGAP2, IRAK1, IRF1, IRF7, ITGAE, ITGAM, ITGB4, IZUMO1R, JAKMIP1, JUP, KAT8, KBTBD6, KCNAB3, KDM8, KHNYN, KIF1A, KLF16, KLRK1, KPNA5, KRT1, KRT18, LAP3, LETM1, LGALS9C, LMO2, LONP1, LONRF3, MAPKBP1, MBOAT7, MDM2, MIIP, MMP9, MRPS34, MX2, MYBBP1A, MYH11, MYL9, NAAA, NACC1, NBEAL2, NCF1, NCOR2, NELFB, NEURL4, NF1, NFKBIA, NFKBIE, NME3, NNT, NOP53, NOS2, NR1H2, OSBPL8, OTUB1, PADI4, PCNX3, PHF11, PHF23, PIH1D1, PKN1, PLAUR, PLEKHM1, PLIN5, PLOD2, PNKP, PNPLA2, POLR3C, PPARA, PPP1CB, PPP1R3B, PPP6C, PRF1, PRKDC, PRSS16, PTH1R, PTPN13, PYGB, QSER1, RAB11B, RABL6, RAD21, RAG2, RAVER1, RB1, RBM38, RGS16, RIN3, RINL, RNF44, ROGDI, RPL11, RPL8, RPS5, RPUSD1, RRBP1, RXRB, S1PR5, SAMD3, SART1, SBF1, SCAF1, SEMA6D, SERPING1, SESN3, SGO1, SH3BP2, SHPRH, SIPA1, SLC22A15, SLC25A18, SLC25A28, SLC45A3, SMARCC2, SNAPC2, SPI1, SPTB, STAT2, STX4, STXBP2, SYTL2, SZT2, TACC3, TALDO1, TBX21, TELO2, TF, TFE3, THBD, TIMP2, TINAGL1, TKT, TMEM109, TNNC2, TNNI1, TOP2A, TRAFD1, TREM1, TRPM2, TSC22D4, TUBA3C, TYK2, UHRF2, UNC93B1, USF1, USP11, USP19, USP20, USP35, USP42, UTP11, VDR, VNN2, WDR17, XKR8, ZBTB32, ZER1, ZFP36L2, ZNF385A, ZNF692, ZYX

Column: 41598_2017_10186_MOESM4_ESM.xls-OURT_Genes-Genome_Annotation
Caption: between total DEGs is presented as a Venn diagram in Fig. 2. Supplementary Table **S8**  Table S8
Genes (213): ABR, ACSL1, ACTN1, ADA2, ADAP2, ADGRG1, AHCY, ALAS1, ANGPTL4, AP2S1, ATF6B, ATG2A, ATP1B1, C2, C3, CAPN3, CASS4, CCL5, CCN2, CCNC, CCRL2, CD274, CD300C, CD81, CD82, CDA, CDK5R1, CKM, CMBL, CMKLR1, CNDP2, CNIH1, CNPY3, COASY, COL5A2, COX7A2, CSF1, CSK, CST3, CTSB, CTSZ, CUEDC1, CXCL10, DAPK2, DDIT4, DDT, DHCR24, DHX58, DIAPH1, DIMT1, EDN1, ELAC2, EPAS1, FABP6, FASLG, FASN, FBXO6, FCGR3B, FCN1, FFAR2, FIBP, FLOT1, FOLR1, GABARAPL1, GAPDH, GBP1, GBP2, GLIS2, GMFB, GPR84, GRB2, GZMA, HSH2D, ICAM3, IFI30, IFIT3, IFNAR1, IFNAR2, IKBKB, IL12RB2, IL1A, IL4R, INMT, INPP1, INPPL1, IRF1, IRF3, IRF7, ISG15, JAK1, JUP, KAT8, KCNB1, KCNJ2, KLF16, KLRK1, LAMP1, LDLR, LETM1, LGALS9, LONP1, LRPAP1, LSAMP, LTF, LY96, MAP1S, MAP2K2, MDC1, MEF2A, MIF, MIIP, MMP9, MRPS34, MSRB1, MYBL2, MYH1, MYL1, MYL9, NAT9, NCF1, NCF2, NFE2, NFKBIA, NKG7, NLRC5, NME3, NOD1, NOS2, NUDT21, OAS1, OAS2, OTUB1, P2RY11, PDCD1LG2, PDE4B, PHF11, PHF23, PHF6, PIH1D1, PLIN3, PLIN5, PMAIP1, PNPLA2, POR, PPARD, PPP1CB, PPP6C, PPP6R2, PSMB6, PTH1R, RAB11B, RAG2, RB1, RBM38, RGS16, RIGI, RNASEL, RNF181, RPL10, RPL11, RPL3, RPL35, RPLP2, RPS15, RPSA, RSAD2, RXRB, S100A8, S100A9, S1PR5, SBF1, SERPING1, SIGLEC1, SIRT2, SLC11A1, SLC25A25, SLC30A6, SLC71A2, SNRPD2, SOCS3, SPI1, SPINK4, SREBF1, STAT2, SULT1A1, SULT1E1, TALDO1, THBD, TIMP2, TKT, TLR2, TLR4, TMEM106A, TNFRSF1A, TNIP1, TNNC2, TNNI1, TREM1, TRIM10, TRIM21, TYK2, UBE2B, UBE2L6, USF1, USP18, USP19, UTP11, VARS1, VDR, VWF, XBP1, ZBP1, ZER1

Column: 41598_2017_10186_MOESM4_ESM.xls-GRG_Genes-Human_Gene_Name
Caption: between total DEGs is presented as a Venn diagram in Fig. 2. Supplementary Table **S8**  Table S8
Genes (204): ABCA1, ABHD15, ABTB2, ACSL5, ADGRE1, AKNA, ALB, ALOX5AP, ANKRD6, ANKS1A, APOA4, APOC3, ARF4, ARG1, ARHGAP26, ARHGEF12, ATG2A, ATP1A1, ATP5IF1, ATP6V1E2, BATF, BATF2, BHLHE40, BLVRB, BNIP3L, CA2, CAPN3, CBFA2T3, CCL13, CCNI, CD14, CD19, CD5L, CD93, CDK11B, CFAP58, CMAS, CNDP2, CNP, COL4A5, CRAT, CREG1, CRELD2, CSAD, CXCL10, CYB5A, DAXX, DDX60L, DHRS4L2, DHX58, DMTN, DNAH11, DOCK3, EPS8, EPX, ESPL1, ETFB, EZH1, F2, FAM167B, FBXO7, FBXO9, FCN2, FECH, FES, FKBP5, FLOT1, FTMT, FYCO1, GABARAPL2, GADD45B, GADD45G, GAMT, GARRE1, GATA4, GKN2, GM2A, GNLY, GPATCH4, GPI, GTPBP2, GZMA, H3-3A, HAVCR2, HBB, HBM, HLX, HMBS, HSPA5, HSPD1, IFIT1B, IL2RB, IL4R, ITGA2B, ITGB3, ITIH1, ITIH3, IZUMO1R, JAKMIP1, KCTD19, KPNA5, KRT18, KRT20, KRT8, LAG3, LAP3, LETM1, LGALS9C, LGI4, LMTK1, LUC7L3, MCM2, MCM3, MICALL2, MKRN3, MMP8, MS4A1, MX2, MYL9, NACC1, NFKBIA, NOS2, NR1H2, NUDC, OAZ1, OPTN, PADI4, PCTP, PDIA4, PDIA6, PEAK1, PECAM1, PFKM, PGM2L1, PLEKHO1, PLK2, PLXNB3, PPIC, PPP1R15A, PRDX2, PRF1, PRPF19, PRXL2A, PTPA, PYY, R3HDM4, RANBP17, RAPGEF5, RASGEF1A, RBP4, RGS1, RGS18, RHOU, RIPK4, RMND5A, RNF10, ROGDI, RPL6, RPS6KA3, RRBP1, SAA1, SART1, SAV1, SCARB2, SCPEP1, SDF4, SELP, SERPINA1, SERPINA3, SERPINB1, SERPING1, SET, SGO1, SH3TC1, SKIC2, SLC23A1, SLC39A7, SLC6A4, SLPI, SMAD4, SNCG, SPIRE2, SPRYD3, SPTB, STX3, SYT3, TACC3, TAX1BP1, TBX21, TF, TMED2, TMEM86B, TMOD1, TOP2A, TUBB1, UBA52, UHRF2, UNC93B1, UROD, USP24, UXS1, VAT1, XKR8, YOD1

Column: 41598_2017_10186_MOESM4_ESM.xls-GRG_Genes-Genome_Annotation; 41598_2017_10186_MOESM3_ESM.xls-GRG-ED-Unnamed_5
Caption: between total DEGs is presented as a Venn diagram in Fig. 2. Supplementary Table **S8**  Table S8
Genes (181): ACSL1, ADGRG1, ADIPOR1, ALB, ALOX5AP, AMBP, ANKS1A, ANXA2, APOA1, APOA4, APOC3, AQP1, ARF4, ARG1, ATG2A, ATP1A1, ATP5F1E, ATP5IF1, BATF, BCL2L1, BHLHE40, BLOC1S5, CAPN2, CAPN3, CASP3, CAT, CCL2, CCL5, CCR5, CCT5, CD14, CD163, CD163L1, CD19, CD274, CD5L, CD79B, CD8A, CDC20, CKB, CLU, CMBL, CNDP2, CRAT, CTSB, CTSD, CXCL10, CYB5A, DDIT4, DHRS11, DHRS4, DHX58, DYNLL1, ETFB, EZH2, F12, F2, F5, FBXO7, FBXO9, FCN1, FECH, FKBP4, FLOT1, FOLR1, FOXO3, FTH1, FYCO1, GADD45G, GKN2, GLIS2, GNAS, GPATCH4, GPI, GPR84, GYS1, GZMA, H2BC5, H3-3A, HBE1, HMBS, HMGN2, HMOX1, HSP90AA1, HSP90B1, HSPA1A, HSPD1, HSPH1, IDO1, IER5, IFIH1, IFIT1, IGF2R, IL4R, ISG15, ITGA2, ITGA2B, ITGB3, ITIH1, ITIH3, ITIH4, KPNA1, KRT8, LAG3, LAMP1, LCK, LDLR, LETM1, LGALS9, LRPAP1, LTF, MACO1, MAP2K2, MS4A1, MYBL2, MYL9, NCOA4, NFKBIA, NKG7, NOS2, NTAN1, NUCB1, NUDC, OAZ1, OPTN, PDIA4, PDIA6, PEAK1, PECAM1, PLIN3, PRDX2, PRPF19, PYY, RBP4, RGCC, RGS18, RPL6, RPN2, RPS10, RPS6KA1, RSAD2, S100A8, S100A9, SCARB2, SELP, SERPINA1, SERPINB9, SERPINE1, SERPING1, SERPINH1, SET, SIGLEC1, SKIC2, SLC11A1, SLC25A39, SLC39A7, SMAD4, SMOX, SNCG, SPINK4, SPRYD3, SQOR, TFRC, TLR2, TMEM86B, TNF, TNIP1, TPM1, TPM4, TPT1, TUBB1, UBA52, UBB, UCP2, UROD, UROS, UXS1, VNN1, VSIG4, VWF, ZBP1

Column: 41598_2017_10186_MOESM4_ESM.xls-GRG_Genes-Designated_Gene_Name
Caption: between total DEGs is presented as a Venn diagram in Fig. 2. Supplementary Table **S8**  Table S8
Genes (349): ABCA1, ABHD15, ABTB2, ACER2, ACSL1, ADGRE1, ADGRG1, ADIPOR1, AKNA, ALB, ALMS1, ALOX5AP, AMBP, ANKRD6, ANKS1A, ANXA2, AOAH, APOA1, APOA4, APOC3, AQP1, ARF4, ARG1, ARHGAP26, ARHGAP6, ARHGEF12, ATG2A, ATG4A, ATP1A1, ATP5F1E, ATP5IF1, ATP6V1E1, BATF, BATF2, BCL2L1, BHLHE40, BLOC1S5, BLVRB, BNIP3L, CA2, CALD1, CAPN2, CAPN3, CASP3, CAT, CBFA2T3, CCL2, CCL5, CCNDBP1, CCNI, CCR5, CCT5, CD14, CD163, CD163L1, CD19, CD274, CD5L, CD79B, CD8A, CD93, CDC20, CDK11B, CFAP58, CKB, CLU, CLUH, CMAS, CMBL, CMPK2, CNDP2, CNP, COL27A1, COL4A1, CRAT, CREG1, CRELD2, CSAD, CSPP1, CTSB, CTSD, CXCL10, CYB5A, DAXX, DDIT4, DDX60, DHRS11, DHRS4, DHX58, DMTN, DNAH11, DOCK3, DUSP15, DYNLL1, ECE1, ENC1, EPB41, EPS8, ESPL1, ETFB, EZH2, F12, F2, F5, FAM111A, FAM167B, FBXO7, FBXO9, FCN1, FCRL1, FECH, FES, FKBP4, FLOT1, FOLR1, FOXO3, FTH1, FYCO1, GABARAPL2, GADD45B, GADD45G, GAMT, GARRE1, GAS7, GATA5, GBP6, GCNT4, GKN2, GLIS2, GM2A, GNAS, GPATCH4, GPI, GPR84, GTPBP2, GYS1, GZMA, H2BC5, H3-3A, HAVCR2, HBE1, HBM, HEMGN, HEPH, HIPK1, HLX, HMBS, HMGN2, HMOX1, HSP90AA1, HSP90B1, HSPA1A, HSPA5, HSPD1, HSPH1, HVCN1, IDO1, IER5, IFIH1, IFIT1, IGF2R, IL2RB, IL4R, INO80C, IRAG1, ISG15, ITGA2, ITGA2B, ITGB3, ITIH1, ITIH3, ITIH4, JAKMIP1, JCHAIN, KANSL1L, KCTD19, KDR, KPNA1, KRT18, KRT20, KRT8, LAG3, LAMP1, LAP3, LCK, LDLR, LETM1, LGALS9, LGI4, LMTK1, LRPAP1, LTF, LUC7L3, MACO1, MAP2K2, MCM2, MCM3, MICALL2, MKRN1, MMP8, MPO, MS4A1, MYBL2, MYL9, NACC1, NCOA4, NFKBIA, NKG7, NOS2, NR1H2, NTAN1, NUCB1, NUDC, NUDT4, OAZ1, OPTN, PADI4, PARP3, PCTP, PDE8B, PDIA4, PDIA6, PEAK1, PECAM1, PFKL, PGM2L1, PLEKHO1, PLIN3, PLK2, PLXNB3, PPIC, PPP1R15A, PRDX2, PRF1, PRPF19, PTPA, PYY, R3HDM4, RAPGEF5, RASGEF1A, RBP4, RECQL4, REEP1, RGCC, RGS1, RGS18, RHOU, RIPK4, RMND5A, RNF10, ROGDI, RPL6, RPN2, RPS10, RPS6KA1, RRBP1, RSAD2, RTF1, RUNX3, S100A8, S100A9, SART1, SAV1, SCARB2, SCPEP1, SDF4, SELP, SEMA4D, SERPINA1, SERPINA3, SERPINB1, SERPINB9, SERPINE1, SERPING1, SERPINH1, SESN3, SET, SGO1, SH3TC1, SIGLEC1, SKIC2, SLC11A1, SLC22A23, SLC23A1, SLC25A14, SLC25A21, SLC25A37, SLC25A39, SLC2A3, SLC39A7, SLC4A1, SLC6A4, SLPI, SMAD4, SMC1A, SMOX, SNCG, SOX6, SPINK4, SPIRE2, SPRYD3, SPTB, SQOR, STX3, SYT3, TACC3, TAX1BP1, TBX21, TCN1, TENT5A, TFRC, TGFBI, TGM1, TGM3, TIMP3, TLR2, TMED2, TMEM236, TMEM86B, TMOD1, TMSB15A, TNF, TNIP1, TPM1, TPM4, TPT1, TRAF2, TRIM25, TRPM6, TUBB1, UBA52, UBB, UCP2, UHRF1, UNC93B1, UROD, UROS, USP24, UXS1, VAT1, VNN1, VSIG4, VWF, XAF1, XKR8, XPO7, YOD1, ZAP70, ZBP1

Column: 41598_2017_10186_MOESM4_ESM.xls-Combined-Human_Gene_Name
Caption: between total DEGs is presented as a Venn diagram in Fig. 2. Supplementary Table **S8**  Table S8
Genes (428): ABCA1, ABCC5, ABCD4, ABCF2, ABHD15, ABTB2, ACSL5, ADAP2, ADGRE1, AHCY, AKNA, ALB, ALOX5AP, ANGPTL4, ANKDD1B, ANKRD6, ANKS1A, AP2A1, APOA4, APOC3, ARAP3, ARF4, ARG1, ARHGAP26, ARHGEF12, ARHGEF16, ARID5A, ARRB2, ASPM, ATAD2, ATF3, ATG2A, ATP1A1, ATP2C2, ATP5IF1, ATP6V1E2, AUP1, BATF, BATF2, BCL2L14, BHLHE40, BLTP3A, BLVRB, BNIP3L, C16orf54, C2, CA2, CAMSAP2, CAPN3, CASD1, CASP4, CBFA2T3, CCL13, CCN2, CCNC, CCNI, CCRL2, CCT6A, CD101, CD14, CD19, CD5L, CD82, CD93, CDA, CDHR4, CDK11B, CDKAL1, CEP57, CFAP58, CHD3, CLCN7, CMAS, CMKLR1, CNDP2, CNP, CNPY4, COASY, COL4A5, COL7A1, COLGALT2, COX7A2, CRAT, CREB3L3, CREG1, CRELD2, CSAD, CSF2RB, CST1, CTSZ, CUEDC1, CX3CR1, CXCL10, CXXC1, CYB5A, CYP4F3, DAGLA, DAXX, DCP1B, DDT, DDX54, DDX60L, DENND4A, DHCR24, DHRS4L2, DHX34, DHX58, DIAPH1, DLGAP5, DMTN, DNAH11, DNAJB14, DNPH1, DOCK3, DOT1L, DPY19L3, DZIP3, EDN1, EGLN2, EMID1, EPAS1, EPHB4, EPS8, EPX, ESPL1, ETFB, EZH1, F2, FAM167B, FASLG, FASN, FBXO7, FBXO9, FCHSD2, FCN2, FECH, FES, FFAR2, FKBP5, FLOT1, FTMT, FURIN, FYCO1, GABARAPL2, GADD45B, GADD45G, GAMT, GARRE1, GATA4, GATD3, GDI1, GGH, GKN2, GLS2, GM2A, GMCL1, GNLY, GPATCH4, GPI, GRB2, GSTK1, GSX2, GTF2F1, GTPBP2, GZMA, H3-3A, HAVCR2, HBB, HBM, HK3, HLX, HMBS, HSPA5, HSPBP1, HSPD1, IDI1, IFI30, IFIT1B, IFIT2, IKBKB, IL12RB2, IL2RB, IL4R, IPO13, IQGAP2, IRAK1, IRF1, IRF7, ITGA2B, ITGAE, ITGAM, ITGB3, ITGB4, ITIH1, ITIH3, IZUMO1R, JAKMIP1, JUP, KAT8, KBTBD6, KCNAB3, KCTD19, KDM8, KHNYN, KIF1A, KLF16, KLRK1, KPNA5, KRT1, KRT18, KRT20, KRT8, LAG3, LAP3, LETM1, LGALS9C, LGI4, LMO2, LMTK1, LONP1, LONRF3, LUC7L3, MAPKBP1, MBOAT7, MCM2, MCM3, MDM2, MICALL2, MIIP, MKRN3, MMP8, MMP9, MRPS34, MS4A1, MX2, MYBBP1A, MYH11, MYL9, NAAA, NACC1, NBEAL2, NCF1, NCOR2, NELFB, NEURL4, NF1, NFKBIA, NFKBIE, NME3, NNT, NOP53, NOS2, NR1H2, NUDC, OAZ1, OPTN, OSBPL8, OTUB1, PADI4, PCNX3, PCTP, PDIA4, PDIA6, PEAK1, PECAM1, PFKM, PGM2L1, PHF11, PHF23, PIH1D1, PKN1, PLAUR, PLEKHM1, PLEKHO1, PLIN5, PLK2, PLOD2, PLXNB3, PNKP, PNPLA2, POLR3C, PPARA, PPIC, PPP1CB, PPP1R15A, PPP1R3B, PPP6C, PRDX2, PRF1, PRKDC, PRPF19, PRSS16, PRXL2A, PTH1R, PTPA, PTPN13, PYGB, PYY, QSER1, R3HDM4, RAB11B, RABL6, RAD21, RAG2, RANBP17, RAPGEF5, RASGEF1A, RAVER1, RB1, RBM38, RBP4, RGS1, RGS16, RGS18, RHOU, RIN3, RINL, RIPK4, RMND5A, RNF10, RNF44, ROGDI, RPL11, RPL6, RPL8, RPS5, RPS6KA3, RPUSD1, RRBP1, RXRB, S1PR5, SAA1, SAMD3, SART1, SAV1, SBF1, SCAF1, SCARB2, SCPEP1, SDF4, SELP, SEMA6D, SERPINA1, SERPINA3, SERPINB1, SERPING1, SESN3, SET, SGO1, SH3BP2, SH3TC1, SHPRH, SIPA1, SKIC2, SLC22A15, SLC23A1, SLC25A18, SLC25A28, SLC30A6, SLC39A7, SLC45A3, SLC6A4, SLPI, SMAD4, SMARCC2, SNAPC2, SNCG, SPI1, SPIRE2, SPRYD3, SPTB, STAT2, STX3, STX4, STXBP2, SYT3, SYTL2, SZT2, TACC3, TALDO1, TAX1BP1, TBX21, TELO2, TF, TFE3, THBD, TIMP2, TINAGL1, TKT, TMED2, TMEM109, TMEM86B, TMOD1, TNNC2, TNNI1, TOP2A, TRAFD1, TREM1, TRPM2, TSC22D4, TUBA3C, TUBB1, TYK2, UBA52, UHRF2, UNC93B1, UROD, USF1, USP11, USP19, USP20, USP24, USP35, USP42, UTP11, UXS1, VAT1, VDR, VNN2, WDR17, XKR8, YOD1, ZBTB32, ZER1, ZFP36L2, ZNF385A, ZNF692, ZYX

Column: 41598_2017_10186_MOESM4_ESM.xls-Combined-Genome_Annotation
Caption: between total DEGs is presented as a Venn diagram in Fig. 2. Supplementary Table **S8**  Table S8
Genes (350): ABR, ACSL1, ACTN1, ADA2, ADAP2, ADGRG1, ADIPOR1, AHCY, ALAS1, ALB, ALOX5AP, AMBP, ANGPTL4, ANKS1A, ANXA2, AP2S1, APOA1, APOA4, APOC3, AQP1, ARF4, ARG1, ATF6B, ATG2A, ATP1A1, ATP1B1, ATP5F1E, ATP5IF1, BATF, BCL2L1, BHLHE40, BLOC1S5, C2, C3, CAPN2, CAPN3, CASP3, CASS4, CAT, CCL2, CCL5, CCN2, CCNC, CCR5, CCRL2, CCT5, CD14, CD163, CD163L1, CD19, CD274, CD300C, CD5L, CD79B, CD81, CD82, CD8A, CDA, CDC20, CDK5R1, CKB, CKM, CLU, CMBL, CMKLR1, CNDP2, CNIH1, CNPY3, COASY, COL5A2, COX7A2, CRAT, CSF1, CSK, CST3, CTSB, CTSD, CTSZ, CUEDC1, CXCL10, CYB5A, DAPK2, DDIT4, DDT, DHCR24, DHRS11, DHRS4, DHX58, DIAPH1, DIMT1, DYNLL1, EDN1, ELAC2, EPAS1, ETFB, EZH2, F12, F2, F5, FABP6, FASLG, FASN, FBXO6, FBXO7, FBXO9, FCGR3B, FCN1, FECH, FFAR2, FIBP, FKBP4, FLOT1, FOLR1, FOXO3, FTH1, FYCO1, GABARAPL1, GADD45G, GAPDH, GBP1, GBP2, GKN2, GLIS2, GMFB, GNAS, GPATCH4, GPI, GPR84, GRB2, GYS1, GZMA, H2BC5, H3-3A, HBE1, HMBS, HMGN2, HMOX1, HSH2D, HSP90AA1, HSP90B1, HSPA1A, HSPD1, HSPH1, ICAM3, IDO1, IER5, IFI30, IFIH1, IFIT1, IFIT3, IFNAR1, IFNAR2, IGF2R, IKBKB, IL12RB2, IL1A, IL4R, INMT, INPP1, INPPL1, IRF1, IRF3, IRF7, ISG15, ITGA2, ITGA2B, ITGB3, ITIH1, ITIH3, ITIH4, JAK1, JUP, KAT8, KCNB1, KCNJ2, KLF16, KLRK1, KPNA1, KRT8, LAG3, LAMP1, LCK, LDLR, LETM1, LGALS9, LONP1, LRPAP1, LSAMP, LTF, LY96, MACO1, MAP1S, MAP2K2, MDC1, MEF2A, MIF, MIIP, MMP9, MRPS34, MS4A1, MSRB1, MYBL2, MYH1, MYL1, MYL9, NAT9, NCF1, NCF2, NCOA4, NFE2, NFKBIA, NKG7, NLRC5, NME3, NOD1, NOS2, NTAN1, NUCB1, NUDC, NUDT21, OAS1, OAS2, OAZ1, OPTN, OTUB1, P2RY11, PDCD1LG2, PDE4B, PDIA4, PDIA6, PEAK1, PECAM1, PHF11, PHF23, PHF6, PIH1D1, PLIN3, PLIN5, PMAIP1, PNPLA2, POR, PPARD, PPP1CB, PPP6C, PPP6R2, PRDX2, PRPF19, PSMB6, PTH1R, PYY, RAB11B, RAG2, RB1, RBM38, RBP4, RGCC, RGS16, RGS18, RIGI, RNASEL, RNF181, RPL10, RPL11, RPL3, RPL35, RPL6, RPLP2, RPN2, RPS10, RPS15, RPS6KA1, RPSA, RSAD2, RXRB, S100A8, S100A9, S1PR5, SBF1, SCARB2, SELP, SERPINA1, SERPINB9, SERPINE1, SERPING1, SERPINH1, SET, SIGLEC1, SIRT2, SKIC2, SLC11A1, SLC25A25, SLC25A39, SLC30A6, SLC39A7, SLC71A2, SMAD4, SMOX, SNCG, SNRPD2, SOCS3, SPI1, SPINK4, SPRYD3, SQOR, SREBF1, STAT2, SULT1A1, SULT1E1, TALDO1, TFRC, THBD, TIMP2, TKT, TLR2, TLR4, TMEM106A, TMEM86B, TNF, TNFRSF1A, TNIP1, TNNC2, TNNI1, TPM1, TPM4, TPT1, TREM1, TRIM10, TRIM21, TUBB1, TYK2, UBA52, UBB, UBE2B, UBE2L6, UCP2, UROD, UROS, USF1, USP18, USP19, UTP11, UXS1, VARS1, VDR, VNN1, VSIG4, VWF, XBP1, ZBP1, ZER1
